Gene lists read by software from the paper's tables and supplementary files (Rummagene). Names were converted to human gene symbols, whatever the organism studied; row order is not kept.

Genes (6): BAG6, C6orf47, CLIC1, GPANK1, MSH5, PRB3
Column: EMS146548.nxml-Table_I-ID

Paper: PMC7616924
